Paper: PMC12764098
Gene lists read by software from the paper's tables and supplementary files (Rummagene). Names were converted to human gene symbols, whatever the organism studied; row order is not kept.

Column: 12885_2025_Article_15349.nxml-Table_2-Diagnosis
Genes (5): CS, LIAS, MID1, PRTN3, STS
